Paper: PMC11616883
Gene lists read by software from the paper's tables and supplementary files (Rummagene). Names were converted to human gene symbols, whatever the organism studied; row order is not kept.

Column: pone.0312872.s002.xlsx-Sheet1-Unnamed_0
Genes (6): FGD1, FGD2, FGD3, FGD4, FGD5, FGD6
